Gene lists read by software from the paper's tables and supplementary files (Rummagene). Names were converted to human gene symbols, whatever the organism studied; row order is not kept.

Genes (6): IL1R2, NFKB2, IFNG, IL6, IL1R1, TNF
Column: v1.xml-Table_4-Gene

Paper: PMC5065744
